Source: Rummagene, which extracts columns of genes from supplementary tables. Genes are given as human symbols even where the study used another organism, and not in the table's order.

Genes (5): GYPB, OPTN, GIMAP7, VSTM1, SIGLEC10
Column: 12863_2022_Article_1078.nxml--Gene
Caption: progression of sepsis. We found significant enrichment in many related pathways through GSEA (Table **1**)  Significant Pathways of Five GenesGIMAP7GYPBOPTNSIGLEC10VSTM1

Paper: PMC9380322
